Paper: PMC4068218
Source: Rummagene, which extracts columns of genes from supplementary tables. Genes are given as human symbols even where the study used another organism, and not in the table's order.

Column: cb500129t_si_003.xls-Sheet1_-_Table_1-Kinase; cb500129t_si_004.xlsx-Sheet1-Kinase
Caption: cb500129t_si_003.xls
Genes (344): AAK1 ABL2 ACVR1 ACVR1B ACVR2A ACVR2B ACVRL1 AKT1 AKT2 AKT3 ALK ANKK1 AURKA AURKB AURKC AXL BLK BMP2K BMPR1A BMPR1B BMPR2 BMX BRAF BRSK1 BRSK2 BTK CAMK1 CAMK1D CAMK1G CAMK2A CAMK2B CAMK2D CAMK2G CAMK4 CAMKK1 CAMKK2 CASK CDC42BPA CDC42BPB CDC42BPG CDK11A CDK11B CDK13 CDK14 CDK15 CDK16 CDK17 CDK18 CDK2 CDK3 CDK5 CDK7 CDK8 CDK9 CDKL1 CDKL2 CDKL3 CDKL5 CHEK1 CHEK2 CHUK CILK1 CIT CLK1 CLK2 CLK3 CLK4 COQ8A COQ8B CSF1R CSK CSNK1A1 CSNK1A1L CSNK1D CSNK1E CSNK1G1 CSNK1G2 CSNK1G3 CSNK2A1 CSNK2A2 DAPK1 DAPK2 DAPK3 DCLK1 DCLK2 DCLK3 DDR1 DDR2 DMPK DSTYK DYRK1A DYRK1B DYRK2 EGFR EIF2AK1 EIF2AK2 EPHA1 EPHA2 EPHA3 EPHA4 EPHA5 EPHA6 EPHA7 EPHA8 EPHB1 EPHB2 EPHB3 EPHB4 EPHB6 ERBB2 ERBB3 ERBB4 ERN1 FER FES FGFR1 FGFR2 FGFR3 FGFR4 FGR FLT1 FLT3 FLT4 FRK FYN GAK GRK1 GRK4 GRK7 GSK3A GSK3B HCK HIPK1 HIPK2 HIPK3 HIPK4 HUNK IGF1R IKBKB IKBKE INSR INSRR IRAK1 IRAK3 IRAK4 ITK KDR KIT LATS1 LATS2 LCK LIMK1 LIMK2 LRRK2 LTK LYN MAK MAP2K1 MAP2K2 MAP2K3 MAP2K4 MAP2K5 MAP2K6 MAP2K7 MAP3K1 MAP3K10 MAP3K11 MAP3K13 MAP3K15 MAP3K19 MAP3K2 MAP3K20 MAP3K3 MAP3K4 MAP3K5 MAP3K6 MAP3K9 MAP4K1 MAP4K2 MAP4K3 MAP4K4 MAP4K5 MAPK1 MAPK10 MAPK15 MAPK3 MAPK7 MAPK8 MAPK9 MAPKAPK2 MAPKAPK5 MARK1 MARK2 MARK3 MARK4 MAST1 MATK MELK MERTK MET MINK1 MKNK1 MKNK2 MST1 MST1R MTOR MUSK MYLK MYLK2 MYLK4 MYO3A MYO3B NEK1 NEK11 NEK2 NEK3 NEK4 NEK5 NEK6 NEK7 NEK9 NIM1K NLK NTRK1 NTRK2 NTRK3 NUAK1 NUAK2 OSR1 PAK1 PAK2 PAK3 PAK4 PAK5 PAK6 PDGFRA PDGFRB PDPK1 PHKG1 PHKG2 PI4KB PIK3C2B PIK3C2G PIK3CA PIK3CB PIK3CD PIK3CG PIM1 PIM2 PIM3 PIP4K2B PIP4K2C PIP5K1A PIP5K1C PKMYT1 PKN1 PKN2 PLK1 PLK2 PLK3 PLK4 PRKCD PRKCE PRKCH PRKCI PRKCQ PRKD1 PRKD2 PRKD3 PRKG1 PRKG2 PRKX PTK2 PTK2B PTK6 RAF1 RET RIOK1 RIOK2 RIOK3 RIPK1 RIPK2 RIPK4 ROCK1 ROCK2 ROS1 RPS6KB1 SBK1 SGK3 SIK2 SIK3 SLK SNRK SRC SRMS SRPK1 SRPK2 SRPK3 STK10 STK11 STK16 STK17A STK17B STK24 STK25 STK26 STK3 STK32A STK32B STK32C STK33 STK35 STK36 STK38L STK39 SYK TAOK1 TAOK2 TAOK3 TBK1 TEC TEK TESK1 TGFBR1 TGFBR2 TIE1 TLK1 TLK2 TNIK TNK1 TNK2 TNNI3K TRPM6 TSSK1B TTK TXK TYRO3 ULK1 ULK2 ULK3 VRK2 WEE1 WEE2 ZAP70

Column: cb500129t_si_002.xlsx-Sheet_1-HG-7-127-01
Caption: cb500129t_si_002.xlsx
Genes (63): ALK AXL BLK BRAF CDK11A CDK14 CDK15 CDK17 CDK18 CDK2 CDK3 CDK5 CDK7 CDK9 CDKL2 CIT CLK1 CSK DDR1 DDR2 EGFR EIF2AK4 FER FES FGFR1 FGR FLT1 FLT3 FLT4 FRK FYN GCK HCK HIPK1 IGF1R INSR INSRR ITK KDR KIT LCK LYN MAP3K20 MAP4K1 MAP4K5 MAPK9 MERTK MKNK2 MUSK NTRK1 NTRK2 NTRK3 PTK2B RET RIPK1 SLK SRC STK10 TEC TEK TIE1 ULK3 ZAP70

Column: cb500129t_si_002.xlsx-Sheet_1-HG-7-92-01
Caption: cb500129t_si_002.xlsx
Genes (32): ALK BLK CDK11A CDK14 CDK17 CDKL2 CIT CSK DDR1 FER FGFR4 FLT3 FLT4 FRK GCK HCK KIT LCK LYN MAP3K20 MAPK8 MAPK9 MUSK RET RIPK1 SRC STK10 TEK TIE1 TNK1 TYK2 ULK3

Column: cb500129t_si_002.xlsx-Sheet_1-HG-7-85-01
Caption: cb500129t_si_002.xlsx
Genes (49): AXL BLK BRAF CDK11A CDK14 CDK15 CDK16 CDK17 CDK18 CDK2 CDK3 CDK5 CDK7 CDKL2 CIT CLK1 DDR1 FGFR1 FGR FLT1 FLT3 FLT4 FRK GCK HCK HIPK1 INSRR ITK JAK3 KDR KIT LCK MAP3K20 MERTK MUSK NTRK1 NTRK2 NTRK3 PTK2B RAF1 RET RIPK1 RPS6KA4 SLK SRC STK10 TEK TIE1 ULK3

Column: cb500129t_si_002.xlsx-Sheet_1-HG-4-34-01
Caption: cb500129t_si_002.xlsx
Genes (36): BLK CDK11A CIT CSK DDR1 EGFR EIF2AK4 FER FES FGFR1 FGFR4 FGR FLT3 GAK HCK KIT LCK LYN MAP3K20 MAP4K1 MAP4K5 MAPK10 MAPK9 NTRK2 NTRK3 PTK2B RET RIPK1 SRC STK10 STK24 STK25 TEC TEK TNK2 TXK

Column: cb500129t_si_002.xlsx-Sheet_1-XMD15-46
Caption: cb500129t_si_002.xlsx
Genes (61): AXL BLK BRAF CDK11A CIT CSK DDR1 EGFR EIF2AK4 ERBB2 ERBB4 FES FGFR1 FGFR2 FGFR3 FGFR4 FGR FLT1 FLT3 FLT4 FRK FYN GCK HCK KDR KIT LCK LIMK2 LYN MAP2K5 MAP3K20 MAP3K8 MAP4K1 MAPK8 MAPK9 MERTK MKNK2 MUSK MYLK2 MYO3B NEK5 NTRK1 NTRK3 PRKAA1 PTK2B RAF1 RET RIPK1 RIPK2 SLK SRC SRM STK10 STK35 TAOK2 TEC TEK TNK1 TNK2 TXK ULK3

Column: cb500129t_si_002.xlsx-Sheet_1-ALW-II-41-27
Caption: cb500129t_si_002.xlsx
Genes (29): BLK BTK CSK DDR1 DYRK1A EIF2AK4 FES FGR FLT3 FLT4 FRK FYN GCK HCK KIT LCK LYN MAP4K1 MAP4K5 MAPK9 MUSK NTRK3 RET RIPK1 ROCK1 SRC STK10 TEK ULK3

Column: cb500129t_si_002.xlsx-Sheet_1-HG-7-86-01
Caption: cb500129t_si_002.xlsx
Genes (6): CDK7 CLK1 GSK3A MAPK8 MKNK1 MKNK2

Column: cb500129t_si_002.xlsx-Sheet_1-HG-7-27-01
Caption: cb500129t_si_002.xlsx
Genes (27): BLK BRAF BTK CDKL2 CDKL3 CIT CSK DDR1 DDR2 ERBB2 GCK HCK KIT LCK LYN MAP2K5 MAP3K8 MAP4K1 MAP4K5 MAPK9 NTRK1 NTRK2 NTRK3 RET SRC STK10 TEK

Column: cb500129t_si_001.xlsx-Sheet1-Kinase
Caption: cb500129t_si_001.xlsx
Genes (42): AKT1 AKT2 ALK BMX BRAF BTK CDK16 CDK6 CDK8 CSF1R CSK CSNK1E DDR1 EGFR FLT3 IGF1R INSR JAK2 KDR KIT LCK MAP3K5 MAP3K7 MAPK11 MAPK13 MAPK14 MAPK9 MET MKNK1 MKNK2 NEK2 NTRK1 NTRK2 NTRK3 PRKAA2 PTK2 PTK2B RIPK1 ROR2 STK10 SYK TEK
